Source: Rummagene, which extracts columns of genes from supplementary tables. Genes are given as human symbols even where the study used another organism, and not in the table's order.

Genes (5): ADCY1 ADCY2 ADCY3 ADCY4 ADCY5
Column: 41598_2025_14764_MOESM1_ESM.docx-0-Sample_Name

Paper: PMC12378339
